Gene lists read by software from the paper's tables and supplementary files (Rummagene). Names were converted to human gene symbols, whatever the organism studied; row order is not kept.

Genes (25): MOGAT3 PCK2 PLA2G2E ACAT2 MGAT4A UMPS PRODH2 CBR3 GPX6 LDHC PAFAH1B1 CDA ALDH3A1 ADH6 PLCB3 CYP3A7 UGT1A6 ITPA GPX3 NDUFC1 NEU4 MARS1 GMPPA C1GALT1 SETD2
Column: medi-104-e46616-s001.xlsx-Table_S1_i-Unnamed_45

Genes (25): UGT2A1 MDH1 NEU2 GOT1 GMDS MARS2 C1GALT1C1 PLCB4 ACAT1 PLA2G3 GPX1 DOT1L PAFAH1B2 XDH AKR1A1 MGAT4B GPX7 ACAT2 RRM1 CYP3A7-CYP3A51P MAOB CMPK1 UGT1A4 NDUFC2 CEL
Column: medi-104-e46616-s001.xlsx-Table_S1_i-Unnamed_46

Genes (25): MTFMT GPX2 CYP2W1 MAOA UGT2A3 GFUS MDH2 GPX5 ACAT1 MGAT4D HMGCS1 UGT1A1 NDUFC2-KCTD14 RRM2B ALDH2 PLA2G2F PLCD1 GOT1L1 C1GALT1C1L PNPLA2 RRM1 PAFAH1B3 KMT5A NUDT2 GLA
Column: medi-104-e46616-s001.xlsx-Table_S1_i-Unnamed_47

Genes (23): UGT2B17 RRM2B SDS PRDM6 RRM2 GPX8 PSAP PLA2G7 PLA2G12A GMPS FCSK PLCD3 MGAT5 GPX3 PNPLA3 HMGCS2 SDHA GOT2 UGT2A1 UGT1A3 ALDH3A2 AOX1 VARS2
Column: medi-104-e46616-s001.xlsx-Table_S1_i-Unnamed_48

Genes (22): UGT2B11 PNLIP VARS1 PSAPL1 ALDH1B1 SDHB DCTPP1 PAFAH2 MGAT5B FPGT HOGA1 GPX1 PLA2G12B CYP2E1 GMPR UGT2B10 KMT5C UGT2A1 PLCD4 UGT2A3 SDSL RRM2
Column: medi-104-e46616-s001.xlsx-Table_S1_i-Unnamed_49

Genes (19): UGT2B17 NME6 KMT5B CYP2J2 ALDH7A1 SDHC DAO UGT1A9 PLCE1 LARS1 PHGDH UGT2A3 GMPR2 UGT2B28 PLA2G1B HDDC2 MGAT4C PNLIPRP1 GPX5
Column: medi-104-e46616-s001.xlsx-Table_S1_i-Unnamed_50

Genes (18): MECOM LARS2 SDHD DCK NME7 GDA L3HYPDH UGT2B7 GPX8 PNLIPRP2 CYP2U1 UGT1A6 PSAT1 UGT2B11 ALDH9A1 PLA2G5 UGT2B17 PLCG1
Column: medi-104-e46616-s001.xlsx-Table_S1_i-Unnamed_51

Genes (16): IARS1 GUK1 UQCRFS1 DCTD CYP2C19 PNLIPRP3 PRDM16 NME2 UGT1A10 PLCG2 UGT1A4 UGT2B11 ALDH3B1 UGT2B28 PRDX6 PLA2G2A
Column: medi-104-e46616-s001.xlsx-Table_S1_i-Unnamed_52

Genes (16): PLA2G2C CYP4F8 ODC1 UGT2B28 UGT1A1 UGT1A8 ALDH3B2 LIPC TMLHE IARS2 DTYMK MT-CYB UGT1A6 RRM1 PLCZ1 NME4
Column: medi-104-e46616-s001.xlsx-Table_S1_i-Unnamed_53

Genes (16): ALDH2 UGT1A6 LIPF UGT1A5 ALOX12 PLCH1 CYC1 NME1 ALDH3A1 UGT1A4 PLA2G4E RRM2B SRM UGT1A3 DUT KARS1
Column: medi-104-e46616-s001.xlsx-Table_S1_i-Unnamed_54

Genes (16): TYMP UGT2B15 LIPG RRM2 ALOX12B PLA2G4A UGT1A1 ACSS1 PLCH2 UGT1A4 ALDH3A2 NME3 SMS UGT2B10 RARS2 UQCRC1
Column: medi-104-e46616-s001.xlsx-Table_S1_i-Unnamed_55

Genes (16): HDDC2 RRM1 NME1-NME2 RARS1 UQCRC2 ALOX15B ALDH1B1 LPL JMJD7-PLA2G4B UGT1A1 UGT1A3 IMPA2 UGT1A7 TK2 ACSS2 UGT1A9
Column: medi-104-e46616-s001.xlsx-Table_S1_i-Unnamed_56

Genes (16): RRM2B UGT1A3 ALDH9A1 DUT UGT2B7 AGK IMPA1 UQCRH TK1 PLA2G4B UGT2B4 DGUOK CYP2B6 GALM PARS2 UGT2B10
Column: medi-104-e46616-s001.xlsx-Table_S1_i-Unnamed_57

Genes (16): TYMS UGT1A9 PLA2G4C DCK PGM1 CDIPT MPO CYP2C8 HARS1 UGT2A2 UQCRHL UGT1A10 RRM2 UGT2B10 BBOX1 MGLL
Column: medi-104-e46616-s001.xlsx-Table_S1_i-Unnamed_58

Genes (14): ISYNA1 UGT1A8 MOGAT1 UGT1A9 UQCRB PGM2 HDDC3 COMT PLA2G4D PLOD1 NAT2 HARS2 CYP2C9 UGT2B7
Column: medi-104-e46616-s001.xlsx-Table_S1_i-Unnamed_59

Genes (14): EPHX2 FARSA UGT1A10 INPP1 PLOD2 LRTOMT UGT2B7 G6PC1 UGT1A5 PLA2G4F PRUNE1 NAT1 MOGAT2 UQCRQ
Column: medi-104-e46616-s001.xlsx-Table_S1_i-Unnamed_60

Genes (14): PLA2G6 PLOD3 INPP5A UGT1A10 CYP2E1 UGT2B15 ADCY1 FARS2 G6PC2 UGT1A8 GLA ALOX15 HSD17B3 UQCR10
Column: medi-104-e46616-s001.xlsx-Table_S1_i-Unnamed_61

Genes (11): UGT1A8 GSTA5 UGT1A5 ADCY2 G6PC3 PLB1 COLGALT1 INPP5K UQCR11 UGT1A7 FARSB
Column: medi-104-e46616-s001.xlsx-Table_S1_i-Unnamed_62

Genes (11): COLGALT2 ADPGK PLAAT3 ADCY3 UGT1A5 YARS1 UGT2B4 COX10 INPP5J UGT2B15 GSTA2
Column: medi-104-e46616-s001.xlsx-Table_S1_i-Unnamed_63

Genes (10): ADCY4 LPCAT2 UGT1A7 GSTA4 MINPP1 UGT2B15 BPGM YARS2 UGT2A2 MT-CO3
Column: medi-104-e46616-s001.xlsx-Table_S1_i-Unnamed_64

Genes (10): GSTO2 UGT2B4 LPCAT1 ITPKB ADCY5 MINPP1 WARS2 UGT1A7 CYP3A5 MT-CO1
Column: medi-104-e46616-s001.xlsx-Table_S1_i-Unnamed_65

Genes (10): WARS1 AKR7A2 MT-CO2 GSTM4 LPCAT4 ADCY6 UGT2A2 ITPKA UGT2B4 PCK1
Column: medi-104-e46616-s001.xlsx-Table_S1_i-Unnamed_66

Genes (9): ADCY7 COX4I2 AKR7A3 PCK2 LPCAT3 ITPKC RETSAT UGT2A2 GSTT2
Column: medi-104-e46616-s001.xlsx-Table_S1_i-Unnamed_67

Genes (8): LYPLA1 COX4I1 GSTT1 AKR7L ITPK1 CYP27C1 CYP1A2 ADCY8
Column: medi-104-e46616-s001.xlsx-Table_S1_i-Unnamed_68

Genes (7): COX5A CYP2E1 ALDH3B1 ADCY9 IPMK PLA2G15 GSTM3
Column: medi-104-e46616-s001.xlsx-Table_S1_i-Unnamed_69

Genes (7): IPPK ALDH3B2 ADCY10 COX5B MGST1 CYP2C8 LYPLA2
Column: medi-104-e46616-s001.xlsx-Table_S1_i-Unnamed_70

Genes (7): GUCY1A2 MGST3 ALDH3A1 CYP2A6 PNPLA6 MIOX COX6A1
Column: medi-104-e46616-s001.xlsx-Table_S1_i-Unnamed_71

Genes (7): COX6A2 PNPLA7 ALDH6A1 GSTM1 GUCY1A1 ADH1A CYP2A7
Column: medi-104-e46616-s001.xlsx-Table_S1_i-Unnamed_72

Genes (6): GUCY1B1 ADH1B GSTM5 GPCPD1 TPI1 COX6B1
Column: medi-104-e46616-s001.xlsx-Table_S1_i-Unnamed_73

Genes (5): MGST2 COX6B2 GUCY2C CHAT ADH1C
Column: medi-104-e46616-s001.xlsx-Table_S1_i-Unnamed_74

Genes (5): COX6C GSTA1 ACHE GUCY2D ADH7
Column: medi-104-e46616-s001.xlsx-Table_S1_i-Unnamed_75

Genes (5): GSTM2 CHKA GUCY2F COX7A1 ADH4
Column: medi-104-e46616-s001.xlsx-Table_S1_i-Unnamed_76

Genes (5): NPR1 CHKB GSTA3 ADH5 COX7A2
Column: medi-104-e46616-s001.xlsx-Table_S1_i-Unnamed_77

Genes (5): PHOSPHO1 COX7A2L GSTO1 NPR2 ADH6
Column: medi-104-e46616-s001.xlsx-Table_S1_i-Unnamed_78

Genes (16): ASAH1 ADARB1 GHR ABHD8 CCL27 BMAL1 BRAF CDKN2B A2M ACVR1B CDKN1A AGO1 ADCY3 AADAT ACD ADGRB1
Column: medi-104-e46616-s001.xlsx-Table_S1_ii-Unnamed_1

Genes (17): ACMSD CDK2 APAF1 GHRH HMGA1 ANG ELAVL1 ALOX12 ABCA8 CEBPB ADH1B CDKN1A AGO3 FH AGO1 ASF1A ARHGAP28
Column: medi-104-e46616-s001.xlsx-Table_S1_ii-Unnamed_2

Genes (16): AFMID SHC1 AGO4 ARHGEF10L G6PD AGO3 HMGA2 AURKB CCNA2 CDK4 ANGPT1 ADAMTS5 ALOX15 GOT1 ATM MAPK14
Column: medi-104-e46616-s001.xlsx-Table_S1_ii-Unnamed_3

Genes (18): CCNA1 POU1F1 ALOX15B MDH1 AGO4 BMI1 ARID1A HRAS BARD1 AHR CDKN1A GOT1 ALDH3A2 ATR CABIN1 MAPKAPK5 ANGPTL4 CDK4
Column: medi-104-e46616-s001.xlsx-Table_S1_ii-Unnamed_4

Genes (18): CDK6 CDKN1A GOT2 PML CCNA1 BAX ANAPC1 APLP1 ME1 CDK2 ATXN7L3B PLA2R1 CBX2 CERS2 ALOX5 AREG BIRC5 PROP1
Column: medi-104-e46616-s001.xlsx-Table_S1_ii-Unnamed_5

Genes (18): CBX4 BUB1 CCAR1 EIF2AK1 TP53 HMGA1 ANAPC10 SIRT1 CERS4 FZR1 BBC3 AXL BACE1 CCNA2 ME2 SPI1 ALOX5AP CDKN2A
Column: medi-104-e46616-s001.xlsx-Table_S1_ii-Unnamed_6

Genes (16): ANAPC11 EIF2AK4 IL1B PDHA1 CDKN2B C7 CDKN1A ANAPC4 DEGS1 CDYL2 CCNE1 BEX3 CCNA2 BID CBX6 TP53
Column: medi-104-e46616-s001.xlsx-Table_S1_ii-Unnamed_7

Genes (17): CYSLTR1 CCDC85B WNT16 CCNE2 CDKN2C BMP2 ANAPC15 PDK1 CDC16 CCNB2 CBX8 CLK2 E2F1 IL6 FOXO1 TERT CASP3
Column: medi-104-e46616-s001.xlsx-Table_S1_ii-Unnamed_8

Genes (17): CDKN2D CDC26 CPN1 BMP6 CASP8 HAAO PDP2 ATM CCND2 GBA1 CDK4 CDK2 GNAI1 DPEP2 MDH1 CDC20 ANAPC16
Column: medi-104-e46616-s001.xlsx-Table_S1_ii-Unnamed_9

Genes (16): DAGLB TP53 PLAU ANAPC2 CDK6 CDC25A CASP9 ANAPC1 E2F1 IDO1 GLB1 MDH2 CDKN1A GNAQ GGT1 C3
Column: medi-104-e46616-s001.xlsx-Table_S1_ii-Unnamed_10

Genes (16): ANAPC5 DDX54 ERCC2 GGT5 ANAPC4 CDKN1B CCL1 CLIP1 GNAS CDK1 IDO2 E2F2 CCNB1 KDSR CDKN2A NAMPT
Column: medi-104-e46616-s001.xlsx-Table_S1_ii-Unnamed_11

Genes (16): CCNB2 DHRSX MAPK1 ERCC8 GNAI1 UBE2E1 IFNB1 CDKN2B CENPA ANAPC5 CCL13 NMNAT2 HRAS EP400 COX7A1 E2F3
Column: medi-104-e46616-s001.xlsx-Table_S1_ii-Unnamed_12

Genes (16): PARP1 ERF MTOR UBE2C CENPE GNAQ CDKN2C CCL16 H1-0 CCNB3 IGFBP5 IFNG GABBR2 ELAVL1 ANAPC7 WRN
Column: medi-104-e46616-s001.xlsx-Table_S1_ii-Unnamed_13

Genes (16): ANAPC11 IL1R2 LTA4H CCL2 GNAS PRKAA1 PLCB1 ETS1 H1-1 CDKN2D ASF1A LMNA CCND1 CTH GBX2 EZH2
Column: medi-104-e46616-s001.xlsx-Table_S1_ii-Unnamed_14

Genes (16): LTC4S ATM DBF4 UBE2S IGF1R H1-2 CCL20 GMFG RELA E2F1 KLF5 PRKCA ETS2 CCND2 HRAS FHIT
Column: medi-104-e46616-s001.xlsx-Table_S1_ii-Unnamed_15

Genes (16): ID1 BMI1 EXOSC9 CDC23 IGFBP5 SIRT1 PRKCB KMO CCL24 H1-3 MAPK11 HBG1 FRS3 E2F2 TXN CCND3
Column: medi-104-e46616-s001.xlsx-Table_S1_ii-Unnamed_16

Genes (16): GNAO1 HBG2 CCL26 KYNU MAPK1 SIRT2 KL E2F3 PLA2G4A CABIN1 LTA4H EZH2 RB1 CCNE1 H1-4 ANAPC16
Column: medi-104-e46616-s001.xlsx-Table_S1_ii-Unnamed_17

Genes (16): CBX2 H1-5 EED MAPK3 UBE2D1 HSD17B2 SIRT3 GRP RPP38 LTC4S CCL3 FBXO5 PLCB1 E2F1 NOS1 CCNE2
Column: medi-104-e46616-s001.xlsx-Table_S1_ii-Unnamed_18

Genes (16): PTPN11 H2AB1 MAPK11 EZH2 MDM2 S1PR1 SIRT5 IVNS1ABP PRXL2B GTF2E1 CBX4 FOSL2 QPRT CCL3L1 ANAPC15 CCNG1
Column: medi-104-e46616-s001.xlsx-Table_S1_ii-Unnamed_19

Genes (16): FOS TDO2 CDC27 H2AC16 CCNG2 S1PR2 PTGDS HMGN1 SLC2A1 PLA2G4A NFKB2 MDM4 CCL4 CBX6 LCAT H2AC14
Column: medi-104-e46616-s001.xlsx-Table_S1_ii-Unnamed_20

Genes (15): S1PR5 ANAPC10 IGFBP5 STAT5B SLC2A4 CD82 H2AB1 PTGER1 TLR4 PLCB1 MMP3 CBX8 CCL5 ID1 H2AC18
Column: medi-104-e46616-s001.xlsx-Table_S1_ii-Unnamed_21

Genes (15): STAT3 SGMS2 KCP CCL7 PRXL2B TNF CCNA1 ANAPC7 NRG1 PTGER2 TP53 H2AC19 CDK1 H2AC14 IL12RB2
Column: medi-104-e46616-s001.xlsx-Table_S1_ii-Unnamed_22

Genes (15): PTGER3 SGPP1 CCL8 CCNA2 MOV10 PTGDS H2AC18 PSTPIP2 STAT5A KPNB1 H2AC20 KIF11 TP53 ANAPC2 CDK2
Column: medi-104-e46616-s001.xlsx-Table_S1_ii-Unnamed_23

Genes (14): H2AC4 CDKN1B KYNU CCNE1 CDK4 RB1 PTGER1 NRG1 H2AC19 KIF20A SMPD3 RAPGEF4 PTGER4 CD55
Column: medi-104-e46616-s001.xlsx-Table_S1_ii-Unnamed_24

Genes (14): LIN54 SIM2 H2AC20 PTGES H2AC6 KIF20B SPHK1 CDK6 HDAC3 PTGER2 RPS27A CD9 CDKN1A CCNE2
Column: medi-104-e46616-s001.xlsx-Table_S1_ii-Unnamed_25

Genes (14): KIF23 GH1 CDC16 SPTLC1 H2AC4 SP1 CSF1 H2AC7 MAPK1 PTGER3 LLPH PTGIS SLC4A4 CDKN1A
Column: medi-104-e46616-s001.xlsx-Table_S1_ii-Unnamed_26

Genes (14): CDC23 H2AC6 PTGS1 IL7R H2AC8 TFDP1 SNCA MATCAP1 CSF2 PTGER4 CDKN2A MAPK7 TERT KIF4A
Column: medi-104-e46616-s001.xlsx-Table_S1_ii-Unnamed_27

Genes (14): H2AJ LMNB1 CHEK1 CDC26 IGF1 UGCG PTGS2 PTGES MAPK3 CSF2RB MKI67 TFDP2 TFAP4 H2AC7
Column: medi-104-e46616-s001.xlsx-Table_S1_ii-Unnamed_28

Genes (13): TSPAN12 TNRC6A CDC27 PTGIS CHEK2 MAF RPS6KA2 IGF2 NELFA H2AC8 H2AX RB1 CST4
Column: medi-104-e46616-s001.xlsx-Table_S1_ii-Unnamed_29

Genes (13): H2AJ USF2 CDK2 CTNNB1 MAP1B INS PTGS1 RPS6KA1 SIRT1 COP1 H2AZ2 TNRC6B NOL9
Column: medi-104-e46616-s001.xlsx-Table_S1_ii-Unnamed_30

Genes (13): CDK4 TNRC6C NGF PLEKHA7 MRE11 PTGS2 H2BC1 H2AX TBXAS1 RPS6KA3 CYCS VAMP8 CTSB
Column: medi-104-e46616-s001.xlsx-Table_S1_ii-Unnamed_31

Genes (12): RB1 NEK2 WFDC1 IRS1 PLEKHG2 H2AZ2 TP53 CDK6 JUN DDB2 CXCL1 H2BC10
Column: medi-104-e46616-s001.xlsx-Table_S1_ii-Unnamed_32

Genes (12): CXCL10 EI24 NRGN H2BC11 PSD H2BC1 ZMAT3 SIRT1 PTPN1 FOS UBA52 CDKN1A
Column: medi-104-e46616-s001.xlsx-Table_S1_ii-Unnamed_33

Genes (11): CDKN1B FAS IRS2 UBB EHMT2 NUP62 TBXAS1 H2BC12 H2BC10 QTRT1 CXCL12
Column: medi-104-e46616-s001.xlsx-Table_S1_ii-Unnamed_34

Genes (10): CDKN2A H2BC11 CXCL16 UBC EHMT1 RABAC1 H2BC12L AKT1 NUSAP1 GADD45A
Column: medi-104-e46616-s001.xlsx-Table_S1_ii-Unnamed_35

Genes (9): SVOP CXCL2 H2BC12 GADD45B H2BC13 OR1E1 PIK3CB CDKN2B H2BC14
Column: medi-104-e46616-s001.xlsx-Table_S1_ii-Unnamed_36

Genes (9): H2BC14 H2BC12L CXCL3 H2BC1 CDKN2C NGFR PBK TCEA3 GADD45G
Column: medi-104-e46616-s001.xlsx-Table_S1_ii-Unnamed_37

Genes (9): H2BC15 H2BC5 H2BC13 GTSE1 CXCL8 PDP1 TGFB2 CDKN2D HRAS
Column: medi-104-e46616-s001.xlsx-Table_S1_ii-Unnamed_38

Genes (9): CEBPB H2BC17 H2BC9 MYC THBS4 PLK4 CXCR2 H2BC14 IGF1
Column: medi-104-e46616-s001.xlsx-Table_S1_ii-Unnamed_39

Genes (8): H2BC21 DKK1 H2BC15 IGFBP3 PPL EGFR VPS18 CXCL8
Column: medi-104-e46616-s001.xlsx-Table_S1_ii-Unnamed_40

Genes (7): PRC1 H2BC17 EDN1 ERBB2 MDM2 E2F1 H2BC26
Column: medi-104-e46616-s001.xlsx-Table_S1_ii-Unnamed_41

Genes (8): H2BC3 INSR MDM4 E2F2 H2BC21 EGF PTTG1 H2BC12L
Column: medi-104-e46616-s001.xlsx-Table_S1_ii-Unnamed_42

Genes (7): H2BC15 H2BC26 PERP NCOR1 H2BC4 E2F3 EGFR
Column: medi-104-e46616-s001.xlsx-Table_S1_ii-Unnamed_43

Genes (8): EED QPCT PIDD1 NBN H2BC5 EREG H2BC4 H2BC3
Column: medi-104-e46616-s001.xlsx-Table_S1_ii-Unnamed_44

Genes (8): RACGAP1 H2BC4 PMAIP1 ESM1 H2BC6 H2BC11 EHMT1 JUND
Column: medi-104-e46616-s001.xlsx-Table_S1_ii-Unnamed_45

Genes (8): H2BC3 SMC4 H2BC7 ETS2 PPM1D EHMT2 IL2 H2BC5
Column: medi-104-e46616-s001.xlsx-Table_S1_ii-Unnamed_46

Genes (8): PDGFB H2BC12 PTEN EP400 H2BC8 SPAG5 FAS H2BC6
Column: medi-104-e46616-s001.xlsx-Table_S1_ii-Unnamed_47

Genes (8): FGF1 H2BC9 H2BC7 RCHY1 ERF EGF TCF4 H2BC13
Column: medi-104-e46616-s001.xlsx-Table_S1_ii-Unnamed_48

Genes (8): H2BC26 TFAM FGF2 ETS1 RPRM H2BC8 H3-4 IL2RG
Column: medi-104-e46616-s001.xlsx-Table_S1_ii-Unnamed_49

Genes (8): H2BC9 RRM2 ETS2 H4C1 H3-3A TK1 FGF7 FOS
Column: medi-104-e46616-s001.xlsx-Table_S1_ii-Unnamed_50

Genes (8): H4C11 TOP2A PDGFRB RRM2B H3C8 EZH2 H3-3A GDF15
Column: medi-104-e46616-s001.xlsx-Table_S1_ii-Unnamed_51

Genes (8): H3-3B EPOR H4C12 GEM FOS H3C15 TPX2 SERPINB5
Column: medi-104-e46616-s001.xlsx-Table_S1_ii-Unnamed_52

Genes (8): H3C1 TREM1 FZR1 GMFG H2AB1 SST SERPINE1 H4C13
Column: medi-104-e46616-s001.xlsx-Table_S1_ii-Unnamed_53

Genes (8): H3C10 HGF H1-0 H4C14 H2AZ2 PRKCD SESN1 TTK
Column: medi-104-e46616-s001.xlsx-Table_S1_ii-Unnamed_54

Genes (8): UBE2C H1-1 HMGB1 SESN2 PPARA H2AC7 H3C11 H4C15
Column: medi-104-e46616-s001.xlsx-Table_S1_ii-Unnamed_55

Genes (8): H1-2 ICAM1 H2AX H4C16 ZFY H3C12 RET SESN3
Column: medi-104-e46616-s001.xlsx-Table_S1_ii-Unnamed_56

Genes (7): SFN H3C13 ICAM3 H2AJ H4C2 H1-3 PLCG2
Column: medi-104-e46616-s001.xlsx-Table_S1_ii-Unnamed_57

Genes (7): H1-4 H2AC20 SHISA5 IGF1 H4C3 H3C14 PEX5
Column: medi-104-e46616-s001.xlsx-Table_S1_ii-Unnamed_58

Genes (7): H1-5 IGFBP1 SIAH1 TCF3 H2AC6 H4C4 H3C15
Column: medi-104-e46616-s001.xlsx-Table_S1_ii-Unnamed_59

Genes (7): H2AC4 H4C5 PARP1 H3C2 STEAP3 H2AB1 IGFBP2
Column: medi-104-e46616-s001.xlsx-Table_S1_ii-Unnamed_60

Genes (7): H2AC14 THBS1 H3C3 IGFBP3 H4C6 H2AC18 BRCA1
Column: medi-104-e46616-s001.xlsx-Table_S1_ii-Unnamed_61

Genes (7): IGFBP4 H2AC14 H3C4 H4C8 PIN1 TNFRSF10B H2AC18
Column: medi-104-e46616-s001.xlsx-Table_S1_ii-Unnamed_62

Genes (7): H4C9 H4C1 H2AC19 H3C6 IGFBP5 TP53 PTEN
Column: medi-104-e46616-s001.xlsx-Table_S1_ii-Unnamed_63

Genes (7): HIRA IGFBP6 TP53AIP1 UBC CREBBP H3C7 H2AC20
Column: medi-104-e46616-s001.xlsx-Table_S1_ii-Unnamed_64

Genes (7): TP53I3 HIF1A HMGA1 H2AC4 UBB H3C8 IGFBP7
Column: medi-104-e46616-s001.xlsx-Table_S1_ii-Unnamed_65

Genes (7): H4C1 TP73 UBA52 UBB IL10 HMGA2 H2AC6
Column: medi-104-e46616-s001.xlsx-Table_S1_ii-Unnamed_66

Genes (7): TSC2 H4C11 RPS27A IL13 H2AC7 RPA1 KAT5
Column: medi-104-e46616-s001.xlsx-Table_S1_ii-Unnamed_67

Genes (7): BLM IL15 H4C12 H2AC8 ZMAT3 IGFBP7 LMNB1
Column: medi-104-e46616-s001.xlsx-Table_S1_ii-Unnamed_68

Genes (6): H2AJ MRE11 IL18 H4C13 BCL2 IL6
Column: medi-104-e46616-s001.xlsx-Table_S1_ii-Unnamed_69

Genes (6): H4C14 IL1A NBN H2AX NFKB1 S100B
Column: medi-104-e46616-s001.xlsx-Table_S1_ii-Unnamed_70

Genes (6): H2AZ2 POT1 H4C15 VCP RELA IL1B
Column: medi-104-e46616-s001.xlsx-Table_S1_ii-Unnamed_71

Genes (6): H2BC1 IL2 POLG VENTX RAD50 H4C16
Column: medi-104-e46616-s001.xlsx-Table_S1_ii-Unnamed_72

Genes (6): H2BC10 RB1 STAT3 IGFBP3 H4C2 IL32
Column: medi-104-e46616-s001.xlsx-Table_S1_ii-Unnamed_73

Genes (6): H2BC11 TERF1 IL1A IL6 H4C3 HSP90AA1
Column: medi-104-e46616-s001.xlsx-Table_S1_ii-Unnamed_74

Genes (6): TERF2 NR3C1 CDK6 IL6ST H4C4 H2BC12
Column: medi-104-e46616-s001.xlsx-Table_S1_ii-Unnamed_75

Genes (6): CDK4 H4C5 IL7 TERF2IP EGR1 H2BC12L
Column: medi-104-e46616-s001.xlsx-Table_S1_ii-Unnamed_76

Genes (6): VEGFA CDKN2A H4C6 INHA H2BC13 TINF2
Column: medi-104-e46616-s001.xlsx-Table_S1_ii-Unnamed_77

Genes (6): TP53 ABL1 H4C8 H2BC14 IQGAP2 CDKN2D
Column: medi-104-e46616-s001.xlsx-Table_S1_ii-Unnamed_78

Genes (6): UBN1 CDKN2C BRCA2 ITGA2 H4C9 H2BC15
Column: medi-104-e46616-s001.xlsx-Table_S1_ii-Unnamed_79

Genes (5): CXCL8 ITPKA IFNB1 H2BC17 TOP2A
Column: medi-104-e46616-s001.xlsx-Table_S1_ii-Unnamed_80

Genes (5): H2BC26 KDM6B NFKB1 IGFBP7 KITLG
Column: medi-104-e46616-s001.xlsx-Table_S1_ii-Unnamed_82

Genes (5): MAP2K3 IL6 TOP1 LCP1 H2BC3
Column: medi-104-e46616-s001.xlsx-Table_S1_ii-Unnamed_83

Genes (5): CXCL8 MIF H2BC4 RAD51 MAP2K4
Column: medi-104-e46616-s001.xlsx-Table_S1_ii-Unnamed_84

Genes (5): MMP1 CEBPB UBE2I MAP2K6 H2BC5
Column: medi-104-e46616-s001.xlsx-Table_S1_ii-Unnamed_85

Genes (5): H2BC6 IL1A MMP10 MAP2K7 TNF
Column: medi-104-e46616-s001.xlsx-Table_S1_ii-Unnamed_86

Genes (70): PTGS1 CYP1B1 ITPKB PLA2G1B LOXL2 SLC16A7 PLA2G7 ANGPTL4 DNMT3B LRP2 MYLK APOE ME1 APOC3 GGCT IDO1 UBE2C PRKAA2 RBP2 CAV1 RGN GSTA1 TFRC UBE2S CERS4 SLC5A2 EZH2 GSTA4 TDO2 CTSB GNMT HSP90AA1 CKB ABCA8 PTGDS PYCR1 ADCY5 NOS1 ITPR1 TYMS HSP90AB1 RRM2 DHRS2 PTGIS ACER2 PRKN RBP1 HK3 PHGDH SLC2A4 BRIP1 GNAI1 VCAN HAS1 POLD1 UHRF1 ALDOC PLA2G4E MTHFD2 COX7A1 PLA2G5 ITPR3 KL DNMT1 LOX SELENBP1 AGT TK1 ADH1B CA4
Column: medi-104-e46616-s001.xlsx-Table_S3-Metabolic_Ageing-Related_Genes

Paper: PMC12727254 (part 2 of 2)
